Paper: PMC3738144
Gene lists read by software from the paper's tables and supplementary files (Rummagene). Names were converted to human gene symbols, whatever the organism studied; row order is not kept.

Column: bjc2013374a.nxml--Unnamed_0
Genes (5): VEGFA, KITLG, CXCL12, FGF2, HGF
